Paper: PMC2724489
Gene lists read by software from the paper's tables and supplementary files (Rummagene). Names were converted to human gene symbols, whatever the organism studied; row order is not kept.

Column: 1752-0509-3-73-S4.xls-Cluster_UpandDown_RMA_uniqueToH-Gene_name
Caption: This analysis of ChIP-chip experiments identified 2,096 SMAD**4**  Additional file 4Table S1. List of 150 putative TGF-β/SMAD target genes and their expression levels. Genes are sorted from most change to lease change according to binding response to treatment  Click here for file
Genes (137): ABAT ABCA8 ADAM19 ADORA2B ADTRP AFG2B APOL3 APOL6 ARHGAP5 ARHGEF10 ARL2BP ARMC8 ATXN1 BDNF C6orf62 CAMK2D CASP8 CD3G CFLAR CSNK1A1 CYTH1 DDAH1 DENR DKK1 DMBT1 DNAJC6 DNM3 DZIP3 EBF1 EMP1 ENPP2 EPB41L4B EPSTI1 FAM171B FBXL14 FBXO32 FGF2 FNTB FOXG1 FRAT1 GCNT2 GLIS1 GPHN GPR68 GTF2H2 GYPC HAUS6 HDAC9 HERC1 HERC6 HIPK3 HSF2BP IL1B IL6 IL7 KDM4C KITLG KLF12 KLF9 LAMA4 LCP1 LIPT1 LRCH1 LRRC20 LTBP2 MCL1 MCTP1 MED16 MICAL2 MMP3 MSN MTUS1 NASP NAV3 NFAT5 NTN4 OAS1 P4HA3 PELI2 PELO PIR PLXND1 PMEPA1 PPP4R2 PRDM1 PREX1 PRR7 PRRC2C PTHLH RANBP9 RASA2 RGS17 RGS4 RGS7 RNF144B RTP4 RUNX1T1 SAMD3 SASH1 SEMA4B SEPTIN9 SLC18B1 SLC35F2 SMAD3 SNTB2 SOX4 SP110 SPOCD1 SRPK2 SRSF5 SSBP2 ST6GAL2 STARD4 STK38L SYNGR1 SYTL2 TAB2 TBX3 TCF12 TET1 TGFBR2 THBD TM4SF1 TNC TNFSF13B TRIP11 TRPC4 TSLP TTC14 TXNRD1 UBE2D3 UBE3C UGDH USP4 ZNF132 ZNF146 ZNF638

Column: 1752-0509-3-73-S6.xls-CartModel_supTable-Target_Gene_Name
Caption: RAR from the family of thyroid hormone receptor-like factors. Table S5 (See Additional File **6**)  Additional file 6Table S5. Predicted modules for TGF-β/SMAD target genes. Column 1 shows the SMAD target gene, column2 gives the predicted SMAD module; columns 3 and 4 show the predicted and observed groups respectively  Click here for file
Genes (114): ABAT ABCA8 ADAM19 ADORA2B AFG2B APOL3 APOL6 ARHGAP5 ARHGEF10 ARL2BP ARMC8 ATXN1 BDNF C6orf62 CAMK2D CASP8 CD3G CFLAR CSNK1A1 CYTH1 DDAH1 DKK1 DMBT1 DNAJC6 DNM3 DZIP3 EMP1 ENPP2 EPB41L4B EPSTI1 FBXL14 FBXO32 FOXG1 FRAT1 GCNT2 GLIS1 GPHN GTF2H2 GYPC HAUS6 HDAC9 HERC1 HIPK3 HSF2BP IL1B IL6 IL7 KDM4C KITLG KLF12 KLF9 LAMA4 LCP1 LRCH1 LRRC20 LTBP2 MCL1 MED16 MICAL2 MSN NASP NAV3 NFAT5 NTN4 OAS1 PELO PIR PLXND1 PMEPA1 PRDM1 PREX1 PRR7 PTHLH RANBP9 RASA2 RGS17 RGS4 RGS7 RNF144B RTP4 RUNX1T1 SAMD3 SEMA4B SEPTIN9 SLC18B1 SLC35F2 SMAD3 SP110 SPOCD1 SRSF5 SSBP2 ST6GAL2 STARD4 STK38L SYNGR1 SYTL2 TAB2 TBX3 TCF12 TET1 THBD TM4SF1 TNC TNFSF13B TRPC4 TSLP TTC14 UBE2D3 UBE3C UGDH USP4 ZNF132 ZNF146 ZNF638
